Paper: PMC11345412
Gene lists read by software from the paper's tables and supplementary files (Rummagene). Names were converted to human gene symbols, whatever the organism studied; row order is not kept.

Column: 42003_2024_Article_6742.nxml-Table_3-Nearest_Gene
Genes (11): ZYX, SORL1, TOMM40, BLOC1S3, IGSF9B, APOC1, BIN1, C1QL1, NECTIN2, APOE, PCGF3

Column: 42003_2024_6742_MOESM2_ESM.pdf-2-APOC1P1
Genes (6): EXOC3L2, TOMM40, NECTIN2, RPSA, MS4A6E, RELB

Column: 42003_2024_6742_MOESM2_ESM.pdf-6-Unnamed_3
Genes (11): APOE, CRHR1, RPSA, DGKQ, ARHGAP27, TOMM40, APOC1, MS4A4E, NECTIN2, EXOC3L2, CBLC
